Gene lists read by software from the paper's tables and supplementary files (Rummagene). Names were converted to human gene symbols, whatever the organism studied; row order is not kept.

Genes (935): RAI14, IYD, TPBG, MUC3A, KBTBD12, FNDC3B, PTGES, CCK, VSIG2, PCYOX1, ATF7IP, ZFP36L1, SRSF9, TMPRSS13, DDIT4, LGR4, BKGD, NGRN, KIF9, SCEL, UBE2S, ANXA1, MYO7B, IFITM10, AGR3, MUC17, SHOX2, UXS1, SEMA3A, FKBP1B, FMO5, GDF15, LAMB3, TMA7, COL7A1, NTN1, RNF183, UBE2E3, ALYREF, DTX2, IRAK3, GNGT1, RBM8A, GABARAPL1, S100A9, SLC39A14, PSORS1C1, STRA6, PRAP1, SYT1, TSPAN8, PLAC8, ASRGL1, GUCY2C, CFD, ACKR4, KLF2, TACSTD2, AQP3, GOLGA4, SERPINB11, CDC42SE1, CPS1, FUT2, SIX2, HIF1A, SLC39A2, RBBP8NL, GPR37, IER5, SPIRE2, GSDMB, STMN2, PTPRN, CHST14, ELF5, MARCKSL1, CEACAM6, CCT7, CYP4B1, SH3PXD2B, PLXNA1, DAPL1, FOXA3, HS6ST1, TPD52L1, GNPTAB, ANKS4B, CTSL, TBC1D2, NAMPT, DSC3, CHGA, TAC1, EVA1A, DNMT3A, F2RL1, GJB2, SLC19A3, POLE4, ST6GALNAC2, GSDMC, DUOX2, INTS9, PIP5K1B, CCL28, PKP1, GOPC, PMEPA1, CYP4F3, TRIM15, LOXL4, CCL15, KRT6B, GJB1, GATM, LGALS4, CLCA4, CES2, TMPRSS11E, HID1, KRT23, PRPF31, RALGPS1, CAPN9, SYT8, GPT, EPHA4, VNN1, DDC, CLDN15, TST, HLTF, ERBB3, NRIP1, IL20RB, LAMP2, DGCR6L, TNFRSF1A, FLNB, BLOC1S1, KRT16, PYGL, IER5L, ANXA13, CHCHD6, NQO1, CYB5R1, PLCB1, AIG1, RTBDN, AGTRAP, CAPG, APOBEC1, NCK1, CADPS, NRBP1, SLC9A2, FAM3C, CRYL1, CALU, KCNK1, EFNA2, ITGB8, CALML3, PGC, SPINK1, ACSL5, ECI2, ERMP1, RCN1, CLMB, MTSS2, EYA2, RAB11FIP1, HYAL1, MEP1A, KRT6A, CEBPD, SNAPC1, MS4A8, CACNA1D, APOA1, SEMA4C, SLC1A1, S100A8, LIMS1, COMMD1, SEMA4A, MYOM1, RFLNA, PLLP, PCSK1N, CCSER2, MLLT6, SMCO4, HES4, PDAP1, PHLDA1, SMARCA1, SYTL2, SLC5A1, EDN3, BCAS4, PDXK, ANKRD40CL, TMEM97, EPHX1, S100A14, PRNP, KRT4, ZNF749, HSPA1B, GJB5, OAF, LRRC66, PTHLH, HNF1B, S100A11, IGFBP3, SCGB2A1, BEX3, CCDC71L, TM4SF4, AMN, ANGPTL4, STARD10, WWTR1, MAGI1, EEF1A2, TRAK1, SLC9B2, YWHAQ, SDCBP2, MCFD2, MYO1A, ALDH3A1, ADH7, CKMT1A, NR0B2, SDR16C5, C16orf54, CAPN12, ADRA2A, STEAP1, CTSE, IRF2BPL, GPX1, TFAP2A, SMIM32, DPYSL2, NAGK, EMD, TNFSF10, CELSR1, LBHD1, SVIP, PKDCC, KLC3, PELI2, CALML5, CDK2AP1, PPP1R14D, FOXC1, FXYD3, TM4SF20, CRACD, CCDC12, ABHD17C, CD163L1, CYP2S1, TRIM54, PROM1, CRYBA2, SMIM31, LGALS2, RBP1, SCG3, JUNB, RGL2, YBX3, SOX2, ERLN, ERICH5, HEPH, SLCO1B3, SLC44A4, IMPA2, NCOR2, SHH, MRPL23, ANXA2, DEPTOR, SUCNR1, NR1I2, CHD3, ERN2, GFRA3, CUEDC1, KIFC3, NPC1L1, TMPRSS3, PHB2, SPOCK3, PCK1, INSM1, RNASE1, DPP4, DSG3, DEGS2, CEACAM5, TMPRSS11D, GAL3ST1, CDH19, DUOXA2, CASR, PLAU, ADK, KCNJ3, FZD6, TANC2, TNC, REPS2, CX3CL1, ABHD2, FIBCD1, UBTD1, SLC2A4RG, ARL14, TSPAN3, PORCN, SMIM10L1, PIAS3, GABRE, TCF7L2, DMBT1, SCIN, SHROOM3, ARL4D, ABCA13, BACE2, CSTA, FNIP2, TCEAL4, ERRFI1, MST1R, HES2, RND3, SPSB1, CKAP4, LIPH, CTSV, LAMA5, ALDH1A3, CLDND1, FABP1, TESC, PPP1R13L, HPGD, BCAS1, CLDN1, MMP13, TMEM40, SERPINB6, CDH2, TTC9, HNF4G, OBSL1, C12orf75, CAV2, HEPACAM2, NPDC1, EPCAM, IKZF2, HSD17B2, LTBR, SNCAIP, ULBP2, SEMA3C, CRABP2, CYB5A, CALML4, MUC13, IFI27, FUT4, CROT, SCNN1B, SSTR1, NFAT5, PRAME, NFKBIZ, GLYCTK, CXCL1, C4BPB, PTPRU, TFF3, LMO7, RECQL, POU6F2, TMPRSS2, SLC6A14, UPK3B, IGF2, PROX1, SLITRK6, TMC5, HBP1, PTGS2, KRT15, MUC1, AGR2, FBP1, NPSR1, SCPEP1, FABP2, USH1C, GSTM3, DCBLD2, C2orf72, NECTIN1, NPNT, ZFPM1, NOSTRIN, CELF4, MRPS21, PLS3, WBP11, CCDC198, DTNB, S100A2, FSTL3, FGFR4, CLDN18, ATRAID, TMEM52B, BLVRA, GPX2, AHNAK2, SMIM24, ATP10B, TRABD2A, DHRS11, ARMC10, FA2H, ZNF750, ABCC3, PPP1R1B, BLNK, SCGN, GOLT1B, CHP2, CTSS, LPIN1, PRKACB, MBOAT7, SLC45A3, ASPHD2, AKR1B10, TPST1, KCNE3, ISYNA1, RASA3, CFH, CYP4F12, CAPN5, PEDS1, PRR15L, CDX1, BTNL8, ICA1, LAGE3, RIMKLB, SERPINB3, CDK6, EDARADD, SPINK4, ALDH16A1, MTMR11, PRMT1, GJB7, CHGB, ARSL, ENTPD2, SMPDL3A, F5, ACSS1, THBD, CAPNS2, UBXN2A, S100A6, BCAP29, MARCKS, TMEM238L, HMGB3, CTSH, IL32, CA9, PON2, BEX1, ADGRG1, UGT2A3, IGF1R, DERA, PEG10, SLC16A1, HCAR2, LMTK1, SLC15A2, SELENOP, ONECUT3, NXN, SLC9A1, FCGBP, MISP, RHOV, CDH17, LPCAT4, IRX5, PPL, PTOV1, PLS1, SPRR2A, SI, MLXIPL, DACH1, C11orf86, CTNNBIP1, CST6, EGFR, MACIR, CKMT1B, HMGCS2, PDX1, TMEM45B, CYFIP1, COL4A5, ANKRD50, PPFIBP1, IRX3, PHLDA3, ELAPOR1, MYOF, SLFN5, MGST1, TSPAN6, MT1X, ELF3, MRPL51, TOR4A, AKR7A3, BCAP31, CYP4X1, TSPAN15, SUCLG2, NRP2, CLCA2, TMEM176B, SPRR1B, PLA2G10, C9orf152, GPC1, SLCO1A2, TPM1, COMT, RBMS1, MYRF, GIPC2, RASSF9, DENR, TRIB2, OCLN, TRNP1, MOGAT3, AOC1, TMEM35B, EHF, COLGALT2, CDHR5, LYZ, SAMD5, CDHR2, CLRN3, GNG10, RAB3B, LITAF, GFUS, KLF10, CD109, TRIP6, CCDC91, BCL7C, PDZK1, TM4SF5, SSPN, BAG3, RAB38, TM9SF3, CAPN8, HSD17B11, DDAH1, ANXA10, FDFT1, SLC6A8, SULT1C2, RETREG1, CCDC183, NCCRP1, CLIP1, EFS, CDCA7, CAD, EPHB2, VILL, UNC5CL, SNX17, MSLN, GPR87, GOLM1, ALDH1A1, GPCPD1, NOMO1, CLIP4, ABLIM1, CCDC88B, KRT17, ALDH1L1, CXCL6, MGST3, STXBP6, BMPR1B, PHGR1, CYSTM1, UBE2M, MAPK10, CEBPB, TMEM45A, DUSP26, FST, GNA15, GSKIP, PPP1R1A, PGAM1, SLC2A9, SKIL, GPA33, A2ML1, CA2, BCAS3, ENTPD8, CRIP2, SLC6A20, CYP24A1, SLC6A19, SH3BGRL2, MUC5B, FZD5, TP63, A4GALT, POF1B, GJB6, MLPH, TMEM238, TTR, SYT13, KRT13, ALDOB, PPP1CB, NHERF4, EPPK1, ALDH3B2, SULF2, A1CF, IHH, TXNIP, MUCL3, CMBL, WBP1, ANG, SLC38A2, CREB3L1, PCSK7, S1PR5, KLK11, MMP1, ADAP1, LMO4, AHCYL2, CDA, APMAP, PIWIL2, TNIK, ASPHD1, PRR15, BNIP5, AEBP2, SAT1, SLC67A1, RAP1GAP, HSPB1, RNF128, ARL4C, AZGP1, LGALS7, C1RL, PAQR8, SDC1, TM9SF1, SPINT1, PRSS3, KALRN, PLXNA2, PFKFB2, TLR5, FRMD6, ATN1, KRT20, SPTSSA, AKR1C2, KYNU, ABCC8, REL, TFF2, PTMS, GLTP, TOX3, CISD3, PPARG, EPS8L3, MUC16, GRHL1, LARP6, CEMIP, KCNK5, CDX2, LPIN2, CDKN2B, CNN2, GPR35, ERGIC2, NPC2, ADORA2B, FSCN1, FRY, VASN, EVA1C, TRIM31, PON3, SMIM22, LY6H, REG4, CHDH, SLC31A2, OSBPL7, RBP4, TMEM237, HOMER3, WDR72, SEMA4B, PTPRZ1, TMEM176A, COPS7A, PACSIN3, PTPN13, BBOX1, CDH26, SLC4A1AP, CLDN23, ZNF385A, CYP3A5, PSMD2, GRAMD1B, PSMB3, ALDH2, ANXA4, PDE4C, FAM3D, PPP4R3B, FOXA1, CAPS, FLYWCH2, CYP2F1, MDK, RAPGEFL1, LYPD3, AXDND1, RNF103, RHPN2, UPK1B, PDIA6, VIL1, RTN4, SLC40A1, CENPV, LRRC8A, SLC17A9, CRACR2B, IL1R2, MPV17, SAA1, IL2RG, KIF12, RNF186, GCKR, CP, DCBLD1, TYMP, KRT19, HIGD1A, SYK, CD9, FBLIM1, CXCL5, TNNT1, PIGR, ABCA12, RHCG, DCP1A, CAPN13, CHST6, ARF3, PDGFC, PRSS22, FAM110A, TNFRSF11A, CXCL8, DKK1, IRAG2, VGLL1, GCNT3, SIX1, ADAM17, LY6D, PTPRN2, ENO1, CD40, TMTC3, SPRR3, ONECUT2, SLC12A2, KRT5, SULT1B1, STRAP, CDKN2A, RAB10, AKR1C3, ADGRV1, TFF1, FAM177B, RCN2, TGM2, PLEKHB1, BAIAP2L2, USP5, ELK3, FGF11, MAGED1, ATP12A, PROM2, GM2A, MT1G, SCD, MICALL1, LDLR, FOXA2, TCTN1, GPN1, IFT22, FAT2, CRB3, HNF4A, SPTBN1, SNCG, MUC5AC, PKM, KLHL5, C1orf21, GALNT14, GMDS, GDA, CCDC68, M6PR, GPR160, IFT172, FAM221A, MRPS24, FOXP1, CENPW, NUDT1, PCSK1, IQGAP2, ANKRD29, CTSB, CPPED1, FAM3B, ID1, ANKLE2, GATA6, HMGA2, TPD52, KRT14, B3GALT5, KRT7, GTF2I, HCAR3, S100P, AKAP1, CTSA, KRT81, MGLL, ATP1B3, DOK4, PLEKHA6, IVL, WNT10A, SACK1A, RASAL2, ELL2, SEMA4G, BNIPL, SLC16A3, AGRN, SUSD4, CYP2C18, CCDC190, JPT2, VSIG1, MCU, BCL2L15, CYP2C9, GAA, CCT4, PPP1R16A, SLC3A1, C12orf56, WNT7B
Column: 41698_2023_455_MOESM2_ESM.xlsx-Table_S6-Unnamed_1
Caption: Supplemental Data

Genes (967): ATP10A, TPI1, SESN3, SCN7A, MRPL14, RAB2A, NDUFC2, CDC42, ADRA2A, CRISPLD2, NFE2L2, GPR68, S100A11, EPHX1, SLC9A9, NTRK2, DTX1, EPB41L2, ITGA11, LIPG, CMKLR1, COL8A2, HGF, SCARA3, ID3, SGMS2, FOXS1, PLSCR4, MXRA5, ZYX, MAN1C1, TMSB10, ANKH, RGS16, PERP, MMP23B, EDIL3, ID2, APPL1, IFFO1, IRAG1, NTM, PLXDC1, FTSJ1, GHR, P3H1, ABCA10, ACVRL1, CTSZ, DCLK1, SNX7, ADH1B, TFPI2, CARMIL1, GGT5, GSTO1, ANGPTL7, MYL6, CH25H, MZT2B, TSPYL2, BDKRB1, PTX3, DIO2, FOSL2, EGR1, FMO1, SLC39A13, ECRG4, CTSF, CPQ, TNNT3, ABHD14A, CTSD, PLOD1, NFASC, HOXB2, G0S2, ISLR, TMT1A, UBE2E2, ENO1, AP2S1, WDR1, KCNIP1, CADM3, IFI27, SLC35G2, TOM1, CAB39L, BDH2, NDRG2, LDHA, LTBP3, PLAAT4, AOPEP, ZBED1, APOL1, NREP, KIAA1755, PCDH18, CARHSP1, ALDH1A3, TTYH3, SMARCB1, NCALD, C1orf21, ADAM19, RDH10, UBL5, WDR86, AGTR2, AHNAK2, IFITM1, HACD4, TGFBR1, NRP1, ARHGAP1, ECHDC2, SGIP1, RABAC1, SYTL2, GAPDH, CTSC, SOCS3, ADAMTS7, PDGFC, IL15RA, MGP, HOXA2, PTK7, PDLIM5, SSPN, PSIP1, KLF6, GPR162, EVA1C, MYOF, CDH11, CORO2B, FBN1, SGCE, PARVA, EGR2, PTGIS, RHOA, IGFBP7, CALR, CMKLR2, TNFSF13B, AOX1, VEGFC, AHI1, ARF4, CALB2, SMARCA2, NOX4, OAF, ZNF281, OSBPL1A, PMEPA1, CTSB, GOLM1, HAS1, S1PR2, STAT3, CXCL14, SRPX, ZCCHC24, RALA, PAMR1, ITM2C, COPZ2, ACTN1, PTEN, EDNRA, GPC3, MEGF6, PARN, FOSB, BMP1, PPFIBP1, ANXA11, EMP3, APOE, FXYD6, IGFBP6, ENG, MARVELD1, NPDC1, FLRT2, HS3ST3A1, PLEC, HTRA1, TGFB1I1, RUNX2, HSPB6, PTTG1IP, DCXR, TWSG1, SOX6, ATOX1, VMP1, APOD, IL6ST, EIF4G2, DEPTOR, HSD17B6, LAP3, CREB3L1, PLTP, SOX11, EBF1, PODN, CCDC80, FTH1, CPED1, CDO1, CAVIN3, RBMX, ISG15, SLIT2, FAM171B, LAMC3, PHYHD1, FGF1, PSMG3, KAZALD1, BRI3, SPOCD1, TIPARP, KLK4, RASL11B, ABI3BP, PLAC9, COL3A1, ANK2, FKBP10, AK5, ZNF704, HP, FAM3C, CHRDL2, PTGES, GOPC, MFAP5, SFRP1, P4HA1, RAI2, SH3D19, ADIRF, IGFL3, SH3GLB1, ZFP36L2, TMEM204, PLOD2, ANKRD35, CDC42EP3, COL5A2, TUBA1A, JUN, GPX3, COL6A3, TNFAIP6, WNT4, FHL1, ADGRD1, COL4A4, WNT5A, NICOL1, MCRIP1, COL14A1, PIEZO2, KCND3, TNFRSF19, BCAT1, C1QTNF3, PI16, YWHAH, OLFML1, MAMDC2, SCUBE3, LIMS2, EFEMP1, MRPS6, ENAH, ARL4C, IL34, QPCT, WIPF1, ELN, OGN, WIPF3, PAK3, LHFPL6, HOXB7, PLEKHA4, GNB1, MYDGF, TXNIP, PAWR, PXDN, CMTM3, GREM1, NECTIN2, MYH9, CHRDL1, GATA6, TMED7, SUMO3, SCPEP1, RORA, IGF2, ADAMTS6, CNTN1, CLIC4, ABCC9, PTS, TBX2, S100A16, INS, GPRC5A, ARL6IP5, CBX6, INMT, ANGPTL2, C7, SHISA2, ADAMTSL3, PHLDB1, PKIA, PRKRA, TMED9, ZNF106, CLDN11, TUBA1B, DCN, FRZB, ST6GAL2, GLP2R, WNT2B, MAP3K20, CDKL5, PGF, CAPN6, LONRF2, COL10A1, VGLL4, ARHGDIA, SLIT3, TCF12, BCHE, PRNP, CTSK, SSR3, UNC5B, CAV1, CYP1B1, GPBAR1, NPR3, CERCAM, TANC2, TPM2, SOX15, COMP, RCAN1, ST6GALNAC5, MYLK, EPS8, TENT5A, COL5A1, FAM114A1, MAFF, RAB1A, RERG, PIR, SNUPN, MFAP4, F13A1, POR, PPP1R3B, TSHZ2, LPP, CYP26A1, NAAA, NFKBIA, SCG2, ISM1, FNDC1, PLEKHA5, SMYD3, DEK, COL21A1, XPNPEP2, TFPI, QSOX1, CADM1, MAF, CFD, ZNF469, SLC24A2, GASK1A, GPC1, AKAP12, IL33, SEC23A, LOXL1, PKDCC, AMIGO2, NCOR2, LSAMP, RBMS3, BHMT2, PDLIM7, LEF1, TIPE3, RHOD, RHOB, PBX1, CTSA, ALPK2, FOXO3, GPNMB, CD99, CHPF, ALDH2, MID1, HTR2A, EPYC, PROS1, KIAA0930, ACTB, GAS1, GSN, LTBP2, LRRC15, NBL1, EMP1, CYBRD1, ASPN, TYRO3, RAB3B, CAMK1, ZBTB20, TPM4, CMYA5, FBLN1, CDH2, GEM, NDUFB7, IGF1, SULT1A1, PLEKHO1, RARRES2, HEYL, TWIST1, SLC44A1, TGM2, HCFC1R1, PLS3, MTMR2, CNKSR2, TUBA1C, MGAT1, PRG4, NTRK3, ALDH1A1, SERPING1, CNN2, TIMP2, CCL19, FNDC3B, PTHLH, ENPP1, MPLKIP, MFAP2, H1-0, SHISA3, TNFRSF12A, PLCXD3, PRRX1, ANKRD28, PYCR1, GJB2, ACTG2, SDC1, NGF, TSC22D1, PLPP3, CORIN, TAGLN, PRRX2, ARLN, MYL9, KCNE4, FOXP1, SPRY2, BHLHE22, NEGR1, RGL1, NGFR, RCN3, TMEM176A, SLC16A14, PGAM1, TPM1, PLPP4, ADAMTSL2, YBX3, LOXL2, ATF3, MEDAG, NFIB, PGAP1, TNS2, SCUBE2, ADGRA2, FIBIN, CFH, VCAN, FAM180B, MICOS10, MT1E, CACNB4, FAIM2, KCNMB1, NR3C1, MOXD1, PTN, PAM, DOCK5, FMO3, ANXA2, GALNT1, ANAPC11, CAV2, COMT, CSRP1, RANBP17, IER3IP1, CTHRC1, VIT, HDIP1, PDE5A, FBLN5, PKM, TGIF1, CD151, TIMP4, F3, PCDH7, CLMP, TUBB, CHD9, ABCA9, F2RL2, GSTM3, C1QTNF6, ADAMTS15, INSIG2, APELA, MT1X, EPHA3, CSRNP1, CNIH3, MINDY2, BASP1, PLA2G2A, COLGALT1, KIAA1217, TCN2, HMGCLL1, LAMB1, HTR2B, DRAP1, PLIN3, TMEM158, LXN, SYNPO2, LTBP4, SLC16A2, KDELR2, SYNDIG1, OST4, EBF2, ANGPTL1, PTGDS, C16orf89, CLTC, KLF4, FKBP9, PDE1A, KIF26B, CD302, TLN2, F2R, RASL12, TYMP, FRMD6, CD276, HHIP, COL1A2, MBOAT2, RND3, SOD3, CAPN2, SEC61G, SPECC1, MT2A, VSTM2L, ALOX15B, LMO7, MAP4K4, PID1, IGFBP3, PLBD1, MYOZ3, SLC6A6, PRELID1, CTNNB1, FZD1, COLEC11, NFIA, IFI27L2, PPEF1, TMEM100, P4HB, MMP11, PROCR, ALOX15, C5orf46, NET1, C1QTNF2, ADAM33, ITGB5, CLU, CST1, BNC1, PFDN4, HLF, PTPRN, DLX5, MACF1, RCN2, HSD11B1, PPP1R13L, MSRB3, PLAGL1, TDO2, MICU1, MYO1C, TNXB, CCL2, SEC31A, TSPAN11, SCT, RPS27L, C2, CORO1C, NR1H3, SUSD2, COL12A1, BOC, GATD3, LAMA2, NR4A1, SUGCT, FAP, CDKN2C, NOP10, CLSTN3, BST1, BNIP3, SDC2, VCL, ANTXR1, TGFBI, PHPT1, SLC25A18, MT1M, TMEM167A, GRP, SEC24D, CFI, CKAP4, C1QTNF4, TACC1, HEPH, CCN4, MYL12A, CDON, SOCS2, RUNX1, CSF1, GJA1, DCBLD1, GUCY1A1, LMCD1, PAPLN, TLE4, ALDOC, MGST1, FSCN1, PDE7B, FST, SMCO4, MYC, ACTA2, CHST1, ANKRD10, COL8A1, TNFSF4, C3, TGFB3, COL1A1, MT1A, NR4A3, NR2F1, RNF24, AEBP1, MATN2, OSTC, ROM1, STMN2, GPX8, ENTHD1, SERPINF1, BCL6, ART4, FN1, VSNL1, ARHGAP10, ABCA8, C1R, KCNJ8, PRCP, ATXN1, LRRN3, DPT, WNT2, KCTD12, EPHB2, INAFM1, ENPP2, NUAK1, HSPB8, PRUNE2, RBP1, SOX4, CCDC102B, PODNL1, TRABD2B, SPRY1, RASD1, RPL6, GADD45A, ALDH1B1, MAP1B, PLPP1, ELAPOR2, MICAL2, OMG, APBA2, LRRC2, JUNB, MMP13, CBLN4, FMO2, FAT1, PLN, RASGRF2, PLXNC1, PCDH9, KLF9, IGF1R, AGT, EGLN3, LRRC4C, C11orf96, SPARCL1, LOX, P4HA2, MIF, CHN1, IL32, PDLIM3, GLI1, CHL1, ITGA5, NOVA1, ADAM12, THBS2, OSR1, RAB31, SULF2, PLAUR, KLHL13, SRGAP2B, TCF21, SEMA3D, HAND2, CHST7, PRMT2, PPP1R14A, LEPR, SETBP1, FBXO8, CDH13, HDLBP, FXYD1, FREM1, ILK, DRC11, C1S, ENO2, MATN3, JAKMIP2, SULF1, CFB, PTCH1, P3H4, ACTG1, CALM2, LRRC17, PTPN14, CD55, SLC39A14, PDGFRA, FLNA, MAPK10, TIMP1, SEC61A1, RAI14, ITM2B, SALL4, CYP7B1, TLN1, SELENOP, C1orf198, IMMP2L, SFRP4, RPL26L1, SSBP2, ASPA, MMP14, S100A10, ABCA5, PDLIM2, CAPZB, TCEAL5, EGR3, MAGED1, GBE1, DNAJB1, MME, TMEM176B, CLIC2, POSTN, ETV1, UGCG, IGFBP4, GALNT16, SPTBN1, CST3, TIMP3, TMEM160, TRIM59, DUSP10, ZFP36, PALLD, FBLN2, DAP, SAMD11, GNG11, TMEM45A, COL7A1, GAB1, APBB2, EGFR, CEBPD, WDR54, ASAP1, SLC16A3, CPE, ABCA6, NPC2, RNF13, SCRG1, CXCL12, EDNRB, HEBP2, ADM, PTGIR, ARHGEF26, METTL26, CEMIP, SPHK1, PDIA4, SERPINE2, VEZT, F10, AKR1C1, RIN2, COL11A1, SPOCK1, SPARC, BPI, CALU, NFIX, PRELP, ITIH5, BCAR1, ITGB1, DYNLRB1, ADAMTS12, TBC1D2, ADAMTS8, SLC19A2, LMO3, SMIM14, INHBA, ARPP19, CPT1C, CST2, RARRES1, SPATS2L, A2M, MEOX2, GAS6, DENND2B, PLAU, HSD17B11, ACKR3, NKD2, MYO6, NRP2, GNAO1, LGALS1, SPRY4, DIRAS3, SCARA5, CYGB, GFPT2, NR2F2, IGFL2, ADD3, KANK4, VIPR2, OLFML3, MMP19, RAC3, SERPINH1, RHOU, GSTM5, SVEP1, DPYSL3, ZBTB16, FBXO32, PDPN, AGTR1, THBS4, SH3PXD2A, VLDLR, RUNX1T1, GFRA1, NRXN2, PRSS23
Column: 41698_2023_455_MOESM2_ESM.xlsx-Table_S6-Unnamed_4
Caption: Supplemental Data

Paper: PMC10587349
